Gene lists read by software from the paper's tables and supplementary files (Rummagene). Names were converted to human gene symbols, whatever the organism studied; row order is not kept.

Genes (584): AARS1, ABCA1, ABCC1, ABHD2, ABI3BP, ACER3, ACSL1, ACTA2, ACTB, ACTBL2, ACTG1, ACTN1, ACTN4, ADAM33, ADAMTS2, ADAMTS5, ADARB1, ADCY4, ADGRA3, ADGRL4, AGTR1, AK5, AKAP12, AKR1B1, AKR1B10, AKR1C1, AKR1C2, ALCAM, ALDOA, AMMECR1, AMOTL2, ANGPTL2, ANGPTL4, ANKH, ANKRD1, ANKRD17, ANKRD29, ANP32B, ANTXR1, APCDD1, ARCN1, ARHGAP26, ARHGAP31, ARHGEF16, ARHGEF17, ARHGEF2, ARMC9, ARPC1A, ARPP19, ARRDC3, ASNS, ASPH, ASS1, ATF4, ATP2A1, B4GAT1, BACE1, BCAR1, BCAR3, BDKRB1, BDNF, BHLHE41, BICC1, BID, BMAL2, BMPR2, BNIP3, BNIP3L, BPNT2, C1GALT1C1, C3orf70, CA12, CAB39, CACNG7, CADPS2, CARD10, CARHSP1, CARS1, CAV2, CBLB, CCBE1, CCDC80, CCN1, CCND1, CD164, CD59, CDH11, CDH6, CDK14, CDK5RAP2, CDKN2B, CDYL2, CGB5, CHAC1, CHI3L1, CHST15, CITED2, CLDN11, CLDND1, CLOCK, CLTCL1, CMTM3, CNN1, CNOT12, COL1A1, COL1A2, COL4A2, COL8A1, COTL1, CPEB4, CPOX, CPT1C, CRIM1, CRIP2, CSGALNACT2, CSRP1, CTHRC1, CUL4B, CXCL12, CYBRD1, CYTL1, DAB2IP, DAG1, DCBLD2, DCLK2, DCN, DDIT3, DDIT4, DDIT4L, DDR1, DEGS1, DHCR24, DIRAS1, DKK2, DRP2, DUSP14, DUSP5, DUSP6, DYSF, DZIP1L, EBP, EDEM3, EEF1A1, EEF1D, EEF2, EEIG1, EGR1, EIF2S2, EIF2S3, EIF4EBP1, EIF4EBP2, EIF5A2, ELP4, EMB, EMP2, ENC1, ENPP2, ENTPD6, EPGN, EPHA3, EPHA5, EPS8, ERFE, ERP29, ETS1, EVL, EXTL1, EZR, F2RL2, FADS3, FAM107B, FAM168A, FAM193B, FAM20A, FBL, FBXL5, FGFRL1, FKBP14, FLNB, FLNC, FMNL1, FMNL2, FPR1, FTL, FUCA1, FURIN, FZD1, FZD6, G6PD, GADD45A, GAPDH, GARRE1, GBE1, GDF15, GFRA1, GLI1, GLI3, GNG11, GOLM1, GOT1, GPAT3, GPATCH11, GPC1, GPR183, GPT2, GPX1, GPX4, GRB10, GREM2, GRIA3, GSR, GTPBP2, H6PD, HCLS1, HDAC5, HEBP1, HECW2, HHIP, HHIPL2, HK1, HMGA2, HMGCR, HNMT, HOXB2, HOXC10, HSBP1, HSPA9, HSPG2, HSPH1, IARS1, ICMT, IDI1, IFI16, IGF2BP2, IGF2BP3, IGFBP5, IGFBP6, IKZF2, IL17RD, IL1A, IL1R1, IL1RAP, IL7R, IMPA2, INHBE, IPO5, IRS1, ITGA2, ITGA5, ITGB5, ITM2B, ITPR3, ITPRIP, JDP2, JUN, JUP, KCNJ15, KCNMA1, KIRREL3, KLF5, KRT7, KRT8, KRT80, KRT81, LAMA3, LAMA5, LARGE1, LARP6, LARS1, LGALS3, LGR4, LIMA1, LMBR1, LMO4, LMO7, LONP1, LOX, LRRC8D, LTBP1, LUM, LYPD1, MAFB, MAGI1, MALT1, MAMDC4, MAML2, MAN2A1, MAN2A2, MAP3K4, MAP3K8, MAPK12, MAPRE2, MAVS, MBOAT2, MCFD2, ME1, MEGF6, MFAP4, MFSD1, MFSD11, MID1IP1, MINDY2, MKNK2, MLEC, MMP1, MMP17, MSC, MT-CO3, MT2A, MTHFD1L, MTHFD2, MTMR4, MYC, MYH3, MYO10, MYO1D, NABP1, NARS1, NBL1, NCSTN, NEDD9, NEGR1, NEK10, NET1, NEU1, NFASC, NFE2L2, NFIX, NFKB2, NHSL3, NID2, NKD1, NOTCH3, NOTUM, NPEPPS, NQO1, NR1D1, NR4A1, NRP1, NT5E, NUPR1, NYNRIN, ODAPH, OGT, OSBPL10, OSGIN1, OXTR, PABPC1L, PALLD, PANX2, PARP8, PBX1, PCDH1, PCDHGC3, PCK2, PCSK5, PCYOX1, PDE7B, PDGFC, PDLIM1, PDLIM2, PDP1, PDPN, PDZRN3, PENK, PER1, PES1, PFDN4, PGD, PHACTR2, PHC2, PIK3R1, PIP5KL1, PIR, PKDCC, PKIA, PKP4, PLAU, PLCE1, PLCXD2, PLEKHH3, PLPP3, PLXND1, PNP, PNPLA3, POPDC3, PPARA, PRDM16, PRDX1, PREX1, PRMT1, PRNP, PRRX2, PRSS12, PSIP1, PTGIR, PTGS2, PTPRJ, PTPRM, PTPRU, QPCT, RAB30, RAB7B, RACK1, RASSF10, RBCK1, RELB, RNF128, ROBO3, ROR1, RPL10A, RPL11, RPL12, RPL22, RPL23A, RPL3, RPL30, RPL32, RPL36, RPL37, RPL38, RPL41, RPL5, RPL6, RPL7, RPL7A, RPL8, RPLP0, RPLP1, RPLP2, RPS18, RPS24, RPS27L, RPS6, RRAS2, RTRAF, RUSC2, RYBP, S100A10, S1PR1, SCARA3, SCFD2, SCN9A, SCRG1, SCUBE1, SEC14L2, SEL1L3, SELENOT, SEMA3B, SEMA4C, SERAC1, SERINC2, SERINC5, SERPINE1, SERTAD4, SESN2, SH2B1, SH3PXD2B, SH3TC1, SHANK1, SHMT2, SIGLEC15, SIPA1L2, SIX4, SLC12A7, SLC16A6, SLC17A5, SLC1A3, SLC1A5, SLC25A46, SLC25A6, SLC26A2, SLC2A10, SLC43A2, SLC44A1, SLC44A2, SLC5A3, SLC6A9, SLC7A11, SLF2, SNAP25, SNED1, SNX9, SOD1, SPEG, SPIN1, SPOCK1, SPP1, SPRED1, SPRY2, SQSTM1, SREBF1, SRGAP3, SRPX, SSH2, STING1, STK17B, STK38L, STT3B, SUGCT, SVIL, SYNM, SYT11, SYTL3, TAF15, TAGLN, TAGLN2, TALDO1, TANC1, TBC1D19, TBL1XR1, TCEA1, TCEA3, TCF12, TCF4, TECPR2, TENM2, TENT5B, TGFBR1, TGFBR2, THBD, THBS2, TIAM2, TIMM44, TKT, TLN1, TMEM130, TMEM131, TMEM158, TMEM171, TMEM200A, TMSB10, TNFRSF11B, TNFRSF19, TNIP1, TNIP3, TNS3, TOX2, TP53, TPBG, TPI1, TPP1, TPRA1, TRAF1, TRIB3, TRMT9B, TRO, TRPC4, TSC22D1, TSC22D3, TSEN15, TSPAN11, TWIST2, TXN, TXNRD1, UAP1, UCHL1, UPRT, UVRAG, VAT1, VLDLR, VSTM4, WARS1, WASF3, WDR1, WIPF1, WLS, WNT11, WWC1, WWP2, WWTR1, XPOT, YARS1, YBX1, YBX3, ZBED11, ZBED2, ZCCHC14, ZDHHC9, ZFPL1, ZNF217, ZNF281, ZNF365, ZNRF3
Column: oncotarget-08-91914-s003.xlsx-Sheet1-Unnamed_0
Caption: pathways that were uniquely affected by R-MT, but not by TCDD treatment (715 genes, **Supplementarty Table 2**)

Genes (314): ABL1, ADAM10, ADAM12, ADAMTS1, ADAMTS14, ADAMTS15, ADAMTS16, ADAMTSL1, ADCY9, ADD3, ADM, AHRR, ALDH1A3, ANK3, ANKRD13C, ANPEP, ANXA1, AOPEP, APOLD1, APPL2, ARHGAP24, ARHGAP35, ARL4C, ATOH8, ATP2A2, AXIN2, B3GALT2, BCL3, BEX1, BMP4, BST1, BTG1, C11orf24, C1orf198, CAMK2N1, CAMKK1, CAV1, CCKAR, CCL2, CDC42EP2, CDC42EP3, CDC42EP4, CDK15, CDKN1B, CEMIP, CEP250, CHN1, CHSY1, COL11A1, COL12A1, COL25A1, COL5A3, COLEC12, CORO2B, CPA4, CRABP2, CREB3L2, CRISPLD2, CRYAB, CSF1, CSPG4, CYB561A3, CYGB, CYP1A1, CYP1B1, CYTIP, DAB2, DDB1, DEPP1, DEPTOR, DIRAS3, DNMBP, DOCK5, DPYSL2, DPYSL3, DUSP1, EFEMP1, EGFR, ELL2, ENO1, ENO2, ENTPD4, EPAS1, EPHB1, ERMN, ERRFI1, ETV1, EXOC3, FAM43A, FBLN2, FGFR2, FHL1, FLG, FOXF2, FOXQ1, FST, FTSJ1, FZD7, G0S2, GALNT5, GAS7, GATA6, GCNT1, GDF5, GMPR, GPAM, GPR176, GPR68, GREM1, GULP1, HAS2, HEG1, HIVEP2, HMGB2, HOXA3, HRCT1, HSPB7, ID1, ID3, ID4, IGF1R, IGFBP2, IGFBP4, IL16, INHBA, INSIG1, IRF2BPL, ITGA11, ITGA3, ITGA7, ITGB8, JARID2, KANK1, KCNK2, KCTD12, KCTD20, KIF26B, KITLG, KLF9, KRT18, KRT19, KRTAP1-1, KRTAP1-5, KRTAP2-3, LACC1, LAMA4, LAYN, LDLR, LIF, LIMK1, LMCD1, LPCAT2, LPXN, LRIG1, LRP5, LRRC15, LRRC2, MAMDC2, MAMLD1, MAP2K3, MAP3K14, MCAM, MCC, MEF2A, MEST, MFAP5, MICAL2, MMP14, MMP2, MN1, MPRIP, MSMO1, MYBL1, MYH10, NCEH1, NCKAP5, NEK6, NES, NEXMIF, NFATC2, NFATC4, NFKBIA, NIBAN1, NKD2, NPR3, NPTX1, NR2F1, NR2F2, NREP, NTM, OAS2, OLFM2, OLFML2B, OSBP2, OSR1, P3H2, PADI2, PAPPA, PDE1C, PEAR1, PGF, PGK1, PHGDH, PHLDA1, PLA2G4A, PLAT, PLXNA2, PLXNA4, PMEPA1, PODXL, PORCN, POSTN, PRDM1, PRKD1, PRSS23, PSAT1, PTGFRN, PTPN13, PTPRB, PTPRQ, PTX3, PXK, PYGB, RABGGTB, RALGPS2, RBPJ, RCAN1, RGL1, RGS4, RHOBTB3, RIMS1, RND3, RTL6, RUNX1, RXRA, S1PR3, SAMD11, SCUBE3, SECTM1, SEMA5A, SEPTIN9, SERPINB2, SERPINE2, SERPINF1, SH3BP4, SHC3, SHISA2, SHISAL1, SHROOM3, SIM2, SLC12A8, SLC14A1, SLC2A1, SLC2A12, SLC35E4, SLC4A4, SLC7A14, SLC9A3, SLIT2, SMIM3, SNTB1, SOBP, SOCS2, SOD2, SORCS2, SPSB1, SQLE, SSH1, SSR3, STC2, STRA6, SYNJ2, TACC1, TBC1D2, TBX3, TCF7, TENM4, TGM2, THBS3, THSD1, TIMP3, TINAGL1, TIPARP, TMEM119, TMEM138, TMEM47, TMSB4X, TOX, TPD52L1, TRAK1, TRIOBP, TTYH3, TWIST1, UBASH3B, UGCG, VCAM1, VCAN, VDR, VEGFA, VEGFC, VIM, VSIR, WBP1L, WNT5A, WNT7B, XYLT1, ZBTB21, ZBTB4, ZFP36L1, ZFP91, ZFYVE28, ZMIZ1, ZNF423, ZNF503
Column: oncotarget-08-91914-s002.xlsx-Sheet1-Unnamed_0
Caption: TCDD-treated cells relative to controls. Among the up-regulated genes, we noted Cyp1a1 and Cyp1b1 (**Supplementary Table 1**)

Genes (56): ACKR3, ALDH3A1, ALPK2, ARSI, CABLES1, CFAP119, COL21A1, COL5A1, COPRS, CREBBP, DBP, DHCR7, DUSP10, ECE1, EMP1, ENPP1, ERCC6, F2R, FAM180A, FIBIN, GAS1, GPRC5A, HIPK2, HMOX1, IER3, IRX3, LOXL3, LPCAT4, LURAP1L, MCM7, MLLT1, MME, MXRA5, MYADM, NCALD, NRXN2, NTN4, PAMR1, PCDH18, PFKFB3, PFKP, PLIN2, POLR2A, PPM1H, PRKCA, PTGES, PTTG1IP, SELPLG, SLC38A5, SMAD3, STMN1, SULF1, TENM3, TMEM106C, TRPM2, TXNDC17
Column: oncotarget-08-91914-s004.xlsx-Sheet1-Unnamed_0
Caption: Table 2. The 167 genes that were uniquely changed by TCDD are summarized in **Supplementary Table 3**

Paper: PMC5696151
